Source: Rummagene, which extracts columns of genes from supplementary tables. Genes are given as human symbols even where the study used another organism, and not in the table's order.

Genes (85): WDR59, RNF19B, BFAR, RNF145, RNF215, TMEM129, RNF122, RNF186, MARCHF9, RNF141, MAEA, ZNRF1, RNF170, VPS11, TRIM72, RNF133, RNF34, RNF223, ZNRF4, PEX12, UBR4, RNF144A, RNF149, RNF139, RNF19A, PJA2, RNF185, MARCHF3, RNF24, ZNRF3, TRIM13, VPS18, MUL1, RNF217, MARCHF2, VPS41, WWP1, PEX10, RNF152, NEURL1, RNF26, HECTD4, RNF144B, RNF103, RNF125, RNF148, MDM2, RNF112, PML, PRKN, MIB1, ITCH, RFFL, ZFPL1, MARCHF4, RNF183, RNF130, AMFR, TRIM23, MYLIP, RNF175, SYVN1, MARCHF1, UBR3, MARCHF11, SMURF1, MARCHF6, RNF182, MARCHF5, RNF121, DTX3L, RNFT1, SMURF2, NFXL1, RNF150, DCST1, RNF222, NEDD4, RNFT2, RNF128, TRIM59, MARCHF8, RNF225, RNF167, ZNRF2
Column: fphar-13-928794.nxml--Name
Caption: UniProt ID, gene name, subcellular localization, E3 type and the number of transmembrane segments (**Table 1**)  84 membrane-associated E3 ligasesBFARAMFRDCST1HECTD4ITCHDTX3LMARCHF11MARCHF3MARCHF4MARCHF5MARCHF1MARCHF9MARCHF2MARCHF8MIB1MAEAMARCHF6MDM2MUL1MYLIPNEDD4NEURL1NFXL1PEX10PEX12PJA2RFFLRNF103RNF121PRKNRNF122RNF112RNF125PMLRNF133RNF139RNF130RNF144ARNF144BRNF141RNF152RNF128RNF167RNF149RNF145RNF148RNF150RNF170RNF175RNF183RNF186RNF182RNF215RNF19ARNF19BRNF222RNF223RNF185RNF225RNF26RNF34RNF24RNF217RNFT1RNFT2SMURF1TMEM129SMURF2TRIM13TRIM23SYVN1TRIM59TRIM72UBR3UBR4VPS11VPS41WDR59ZFPL1WWP1ZNRF1ZNRF3ZNRF2ZNRF4VPS18

Paper: PMC9285105
